Paper: PMC6880587 (part 1 of 2)
Source: Rummagene, which extracts columns of genes from supplementary tables. Genes are given as human symbols even where the study used another organism, and not in the table's order.

Column: 13148_2019_755_MOESM1_ESM.xlsx-T1_MTG_MPs-Unnamed_8
Caption: using Illumina’s Infinium HumanMethylation450K microarray (HM 450K array) with BS and oxBS-converted DNA (Fig. **1**)  Additional file 1. All Supplementary Tables (1–10), including descriptions
Genes (695): A1BG, ABAT, ABCG5, ABHD12B, ABHD15, ABHD8, ACAP3, ACSBG2, ACSL1, ACTRT2, ADAT3, ADCY7, ADGRA1, ADGRB1, ADIRF, ADNP, AEBP1, AGAP1, AGPAT4, AHDC1, AIG1, AJAP1, AKR1E2, ALDH1A2, AMPD2, AMZ1, ANAPC4, ANK1, ANKH, ANKLE2, ANKRD11, ANKRD2, ANKS1B, ANXA2, AOPEP, AP1S3, AP2A2, AP2S1, AP4E1, APBA2, APOBR, APOE, ARF1, ARFGAP3, ARHGEF10, ARHGEF16, ARHGEF17, ARHGEF26, ARHGEF4, ARID3A, ARID5B, ARIH1, ARL10, ARL4C, ARL6IP4, ARPC1B, ARSG, ASB2, ASB7, ATAD2B, ATF3, ATP2B1, ATP8A2, AUTS2, B3GALT2, B3GNT5, B4GALNT4, BAHCC1, BAIAP2, BANP, BHLHA15, BID, BRF2, BRSK2, BTBD2, BTC, C10orf53, C14orf180, C2, C6orf136, CA9, CABCOCO1, CABP4, CACNA1A, CACNA2D4, CAPN10, CARD16, CASKIN2, CASQ1, CCDC17, CCDC33, CCN4, CCNA2, CCNJ, CCNY, CD248, CD276, CD28, CD47, CD5, CD59, CD80, CDC25A, CDC42BPB, CDH23, CDKN1C, CDKN2AIP, CDKN3, CDX1, CECR2, CELF4, CHAD, CHLSN, CHMP2A, CHRM3, CHRNA4, CHRNB1, CHRNE, CHST10, CHST2, CHST4, CHST6, CIBAR2, CLCN7, CLDN15, CLDN7, CLEC3B, CLRN1, CLSTN1, CMIP, CMTM3, CNTNAP1, COG2, COL15A1, COL22A1, COL23A1, COL4A1, COLEC11, COMMD3, COQ8A, CORO2B, CPTP, CREB5, CRISPLD2, CRK, CRTAP, CSGALNACT2, CSNK1G3, CSRP1, CTBP1, CTBP2, CTPS1, CUX1, CUX2, CWC25, CXXC5, CYB561, CYB5D2, CYFIP1, DACT2, DCAF15, DCAKD, DDAH2, DDR2, DDX18, DDX31, DDX42, DENND2B, DFFB, DGKA, DGKQ, DIO3, DIP2C, DLGAP4, DLK1, DLL1, DMTN, DNAH8, DNAJB6, DOHH, DPCD, DPF3, DPYSL5, DRD3, DSG2, DST, DTX1, DUSP16, DUSP5, DVL1, DZIP1L, ECH1, EDAR, EEF1D, EFCAB12, EFNA3, EGFL8, EGFLAM, EGLN3, EIF2B2, EIF3J, EIF4G1, EIPR1, ELANE, ELMO3, ENG, ENPP7, EPAS1, EPC1, EPHA2, ERG28, ESRRG, ETV5, EVX1, F7, FAF2, FAM13C, FAM180A, FAM181B, FAM20C, FAM89A, FAT1, FBLN7, FBXO4, FERD3L, FEZF2, FGF18, FGFRL1, FLRT1, FLRT2, FLT1, FMOD, FOS, FOXA1, FOXD1, FOXP1, FRAT1, FTCDNL1, FUT7, FXYD4, FZD6, FZD7, GABBR1, GABRB3, GAL, GAL3ST4, GALNT14, GALNT15, GALNT9, GAS7, GDF15, GFAP, GFOD1, GLIPR1, GNA12, GNA14, GOLGA3, GP1BB, GPD2, GPR146, GPX5, GRAMD4, GREB1, H4C9, HABP2, HAND2, HELZ2, HEXIM2, HHEX, HINFP, HIP1R, HLA-DOB, HLA-DPA1, HLA-F, HLX, HMGN4, HOMEZ, HSD17B4, HSF5, HSPB9, ICAM2, ICOSLG, ID1, ID2, IDH3A, IGDCC4, IGF1, IGSF21, IL12RB1, IL6, INHBB, INPP5A, INSL3, INSYN2A, IRAG1, IRF2, IRF2BP2, IRX1, IRX4, JAKMIP3, JARID2, JPH3, KCNQ5, KCNS1, KCP, KCTD11, KCTD16, KDM2A, KHDC1, KIF13B, KIF26B, KLHL14, KLHL21, KLHL31, KLHL33, KRCC1, KSR1, KYAT3, L1TD1, LDLRAD3, LHX6, LONP1, LPAR2, LPCAT1, LRCH1, LRFN3, LRIG1, LRRC14B, LRRC26, LRRN1, LSM2, LSM6, LSMEM1, LTB4R, LTF, LY6D, LY6H, MAD1L1, MAF, MAGOHB, MAL, MAP4K1, MAPK8IP3, MASP1, MBP, MCF2L, MCTS2, MEF2A, MEGF6, MEIS2, MEN1, MEST, MFGE8, MGST1, MICAL2, MICALL2, MLIP, MLLT11, MMP16, MOB3A, MPIG6B, MPP4, MPZL2, MS4A14, MSANTD3, MSI2, MSRB3, MSX2, MTBP, MYCBP, MYEF2, MYO3B, NAB1, NANOS2, NAT2, NAV2, NCK2, NCOA4, NCR2, NDFIP2, NDST1, NDUFAF4, NDUFS4, NEFL, NEURL1B, NFASC, NFATC4, NFIX, NGDN, NINL, NKAPL, NKD2, NKX6-2, NLRP12, NOL7, NOM1, NPAS2, NR2E1, NRAP, NRP2, NUAK1, NUAK2, NUDT16L1, NUP62, NUP85, NXPH1, ONECUT2, OPCML, OR13A1, OR1D5, OTUB1, OTX1, OXT, PA2G4, PADI3, PAM, PANK4, PAPSS1, PCDHB14, PCDHGB2, PCGF3, PCSK6, PDE8A, PDGFC, PDS5B, PDXK, PERM1, PFDN4, PFKFB3, PHLDA2, PHLDB1, PHLPP1, PHRF1, PI4KB, PIEZO1, PIK3CB, PIK3CD, PITPNA, PITX2, PLB1, PLEKHA4, PLEKHG5, PLEKHH3, PLEKHM3, PLK5, PLVAP, PLXNA2, PLXNC1, PNOC, POC1B, POLE4, POLR3H, POLR3K, POU3F2, POU4F3, PPP2R2C, PPTC7, PRDM1, PRDM16, PRDM2, PRDX1, PRELID3A, PRF1, PRIMA1, PRKAR1B, PRKCSH, PRLR, PROCA1, PRR23E, PRRC2C, PRRT1, PRSS22, PSMB8, PSME3IP1, PTDSS2, PTGDR2, PTPN13, PTPN18, PTPN2, PTPRG, PTPRS, PUS1, PXDNL, PYROXD1, QTMAN, RAB38, RADIL, RAMP3, RAPGEF1, RASA2, RASGEF1C, RBBP8, RBFOX1, RBM25, RBM4, REC8, RERE, RETREG1, RFFL, RFLNB, RFPL4B, RGMA, RHBDF2, RICTOR, RIOK3, RIPK4, RIPOR2, RNF130, RNF141, RNF217, RNF38, RNLS, ROPN1B, RPA1, RPS25, RPTOR, RTN1, RTN4RL2, RYK, SALL3, SAMD11, SAPCD1, SBK1, SCAMP1, SDK1, SDK2, SEC14L1, SEC14L4, SEL1L3, SELENOT, SEMA3G, SERPINB1, SERPINH1, SERPINI1, SETMAR, SGMS1, SH2B2, SH2D6, SH3BP5, SH3GL3, SHISA8, SHISA9, SHISAL2A, SIX4, SLC12A2, SLC12A7, SLC38A9, SLC39A3, SLC41A3, SLC4A11, SLC6A20, SLC6A4, SLC6A6, SLC7A10, SMARCA2, SMIM24, SNRPN, SNTG2, SNX9, SOD3, SORBS2, SOX1, SPACA6, SPEN, SPHK1, SPMAP1, SPNS2, SPON1, SPRING1, SPRY2, SPSB1, SPTBN1, SSH1, SSTR2, STAB1, STAT1, STAU2, STK25, STK32C, STRA6, STX2, STXBP4, SWAP70, SYNE1, SYNGR3, SYNJ2, SYNPO, SYT6, TANK, TBC1D1, TBL1XR1, TBL3, TEAD3, TECPR1, TFDP1, THEMIS2, TIAM2, TIMP4, TINAGL1, TLE4, TLR4, TM4SF4, TMC1, TMC6, TMEM106B, TMEM131L, TMEM132C, TMEM132D, TMEM200B, TMEM200C, TMEM235, TMEM243, TMEM82, TMEM91, TMEM92, TNFRSF4, TNIP2, TNK2, TNRC6B, TOLLIP, TOP1MT, TPM1, TPPP, TPRG1, TRAF3IP3, TRAPPC5, TRIB1, TRIM29, TRIM31, TRIM41, TRIO, TRMT61A, TRPV1, TSC22D2, TSR3, TTYH3, TUBB, TULP4, UBAC1, UBE2E2, UBP1, UBR3, UBR7, ULK1, UMODL1, UNC93B1, UNCX, USP12, USP16, USP18, USP22, UTS2B, VAPA, VAX1, VENTX, VPS18, VPS8, WDR19, WDR81, WFDC2, WFIKKN2, WIPI2, WNK4, WNT10A, WT1, WWOX, XKR8, XPO7, YOD1, ZAR1, ZBTB18, ZBTB32, ZC3H12D, ZDHHC14, ZFHX3, ZFP36L1, ZFP36L2, ZFPM2, ZFYVE28, ZHX2, ZMIZ1, ZNF136, ZNF22, ZNF395, ZNF485, ZNF496, ZNF541, ZNF579, ZNF628, ZNF878, ZNRF2, ZSCAN21, ZSWIM4, ZSWIM6, ZZEF1

Column: 13148_2019_755_MOESM1_ESM.xlsx-T1_MTG_MPs-Unnamed_10
Caption: using Illumina’s Infinium HumanMethylation450K microarray (HM 450K array) with BS and oxBS-converted DNA (Fig. **1**)  Additional file 1. All Supplementary Tables (1–10), including descriptions
Genes (387): ABHD15, ACSBG1, ACSBG2, ACSL1, ADCY7, ADGRA2, ADGRB1, ADGRD1, ADIRF, AEBP1, AGPAT4, AHDC1, AIG1, AK8, AKR1E2, ALS2, ANKH, ANKLE2, ANKRD11, ANKRD34C, AOPEP, AP1S3, AP2A2, AP4E1, APBB1IP, APOBR, APOE, ARHGEF10, ARHGEF16, ARHGEF17, ARHGEF26, ARID3A, ARID5B, ARIH1, ARL10, ARL4C, ARPC1B, ASB2, ATAD2B, ATP10A, ATP8A2, B4GALNT4, BAHCC1, BAIAP3, BRD1, BRSK2, BTBD2, BTC, C14orf180, C2CD2L, CA9, CABCOCO1, CACNA2D4, CARMIL2, CASQ1, CCDC17, CCN1, CCNA2, CD248, CD28, CD5, CD80, CDC42BPB, CDC42BPG, CDX1, CENATAC, CERS6, CHRM3, CHRNA4, CHRNB1, CHRNE, CHST2, CHST6, CLDN15, CLDN7, CLEC3B, CMIP, CNTNAP1, COL15A1, COL22A1, COL23A1, COMMD3, COQ8A, CPTP, CREB5, CRTAP, CSGALNACT2, CTPS1, CTTNBP2NL, CUX2, CWC25, CXXC5, CYFIP1, DCAF15, DDAH2, DGKQ, DIP2C, DLGAP2, DLL1, DMTN, DNAAF5, DNAH8, DNAJB6, DOCK1, DPF3, DPYSL5, DSG2, DTX1, DUSP5, DVL1, ECH1, EFCAB12, EIF3J, EIPR1, ELMO3, ELOVL2, EPAS1, EPC1, ERBB3, ERG28, ETV5, FAAP20, FAF2, FAM180A, FAM20C, FAM89A, FARP1, FBXL18, FCER1A, FCER2, FEZF2, FLOT1, FLRT2, FOS, FOXP1, FTSJ3, GAL, GAL3ST4, GALNT14, GALNT15, GDF15, GFOD1, GLIPR1, GNA12, GNA14, GON7, GPR152, GRAMD4, GRK5, H2BC12, HDAC4, HEXIM2, HIP1, HLA-DOB, HLA-DPB1, HLX, HMGN4, HOMEZ, HOXD8, HS6ST3, HSD17B4, HSF5, HSPB9, ICOSLG, IGDCC4, IGSF21, IL6, INHBB, INPP5A, INSL3, INTS11, IRF2, JAKMIP3, JAM3, JPH3, KCNS1, KCTD11, KDM4B, KHDC1, KIAA0513, KIF13B, KIF26B, KLHL14, KLHL21, KLHL33, KSR1, LHFPL2, LHFPL3, LMTK2, LONP1, LPAR2, LPCAT1, LRFN3, LRIG1, LRP1, LRP11, LRRC14B, LRRC26, LRRN1, LSM2, LTF, LY6D, MAFK, MAST3, MEGF6, MEST, MICAL2, MLIP, MLLT11, MOB3A, MSANTD3, MSX2, MYEF2, NANOS2, NAV2, NDST1, NDUFAF4, NDUFS4, NEURL1B, NFIX, NINL, NKD2, NOM1, NOTCH1, NPAS2, NXPH1, ONECUT2, OR13A1, OTX1, OXT, PADI3, PANK4, PAPLN, PCDHB14, PCGF3, PDGFC, PDXK, PERM1, PFDN4, PFKFB3, PHLDA2, PHLPP1, PHRF1, PIEZO1, PIK3CD, PITPNA, PITPNM2, PLEKHH3, PLEKHM3, PLK5, PLVAP, PLXNA2, PNOC, POC1B, POLR3K, PPTC7, PRKCA, PRKCE, PROCA1, PRR15, PRRC2C, PRSS22, PRTN3, PTDSS2, PTGDR2, PTPRG, PXDNL, PYROXD1, QTMAN, RAB38, RADIL, RASA2, RASGEF1C, RASSF3, RBM25, RFFL, RFX1, RHBDL2, RIOK3, RIPK4, RNF130, RNF141, RNF217, ROPN1B, RTN1, RTN4RL2, SBK1, SCAMP4, SDK2, SELENOT, SEMA3G, SERPINB1, SERPINH1, SGMS1, SHISA9, SHISAL2A, SIRT5, SIX4, SLC12A7, SLC22A3, SLC35F3, SLC38A9, SLC41A3, SLC4A11, SLC6A4, SLC9D1, SLIT1, SND1, SNTB1, SNX9, SPACA6, SPMAP1, SPNS2, SPON1, SPRING1, SPRY2, SPSB1, SPTBN1, STAB1, STK25, STK32C, STXBP4, SWAP70, SYNGR3, TANC2, TBC1D1, TBC1D16, TBL1XR1, TBL3, TEAD3, TECPR1, TIAM2, TINAGL1, TMC1, TMEM132D, TMEM200C, TMEM233, TMEM243, TMEM263, TMEM92, TNRC6B, TNS3, TOLLIP, TOP1MT, TPGS1, TPPP, TRIB1, TRIM31, TRIO, UBAC1, UBE2O, UBR3, UBTD1, ULK1, UNC93B1, USP18, USP22, VENTX, VPS18, VPS37B, VWA7, WFDC2, WFIKKN2, WNK4, WNT10A, WNT3A, WWOX, XYLT1, ZAR1, ZBTB32, ZFP36L1, ZFPM1, ZFPM2, ZFYVE28, ZHX2, ZMIZ1, ZNF136, ZNF22, ZNF395, ZNF485, ZNF496, ZNF541, ZNF628, ZNF878, ZSCAN21, ZSWIM4, ZZEF1

Column: 13148_2019_755_MOESM1_ESM.xlsx-T2_MTG_HPs-Unnamed_8
Caption: using Illumina’s Infinium HumanMethylation450K microarray (HM 450K array) with BS and oxBS-converted DNA (Fig. **1**)  Additional file 1. All Supplementary Tables (1–10), including descriptions
Genes (740): ABCC2, ABI3BP, ABITRAM, ABLIM3, ABR, ACACA, ACSBG2, ACSF3, ACSL1, ADAM10, ADAMTSL4, ADAP1, ADGRF1, ADGRL3, ADISSP, ADPRHL1, ADSS1, AFF4, AGPAT3, AGPAT4, AGR3, AHNAK, AICDA, AIG1, AKAP12, AKAP13, AKTIP, ALDH1A3, ALDH3B1, ALDOA, ALG12, ALS2CL, ALX3, AMZ1, ANGPTL5, ANK2, ANKLE2, ANXA2, AOAH, APBB2, APOBEC3H, APRT, ARAP2, ARFGAP3, ARGLU1, ARHGAP15, ARHGAP26, ARHGAP39, ARHGEF10, ARHGEF17, ARHGEF2, ARHGEF7, ARID1B, ARIH1, ARL4C, ARMH4, ARPC1B, ASCC1, ATAD2B, ATF3, ATG12, ATP4B, ATP8A2, ATXN2, AUTS2, B2M, B3GALNT2, B3GAT2, BBX, BCL2L14, BCO2, BDH1, BHLHA15, BICD1, BLTP1, BOK, BPIFB1, BPIFB4, BRINP2, BTBD17, C17orf67, C1S, C1orf21, C2CD4B, C6orf136, C6orf163, C7, C8orf58, C9orf40, CACNA1A, CACNA1H, CACNA2D1, CADPS, CALCOCO1, CALHM4, CAMTA1, CAPN2, CAPRIN1, CAPZA2, CASKIN2, CATSPERT, CCDC102A, CCDC152, CCDC17, CCDC33, CCDC92, CCIN, CCNE1, CCNJ, CD2AP, CD34, CD3D, CD47, CD59, CD83, CD96, CDC25B, CDC42EP1, CDH20, CDK14, CDS1, CDYL, CEP72, CFAP20, CFAP36, CFAP92, CHAC1, CHD2, CHFR, CHL1, CHRM3, CHRNB1, CHST2, CHST4, CLDN24, CLEC2L, CLEC3A, CLIC4, CLMP, CLP1, CLRN1, CLSTN1, CMC1, CMTM1, CNNM3, CNOT7, CNR1, CNTN4, COG1, COL11A1, COL5A2, COLGALT2, COMT, CORO1B, COX7A2, CPO, CPQ, CPSF6, CPT1A, CPXM2, CRIM1, CRTC3, CSMD1, CSNK1G3, CSRP1, CSRP2, CTR9, CTXN3, CUL5, CXXC5, CYB561, CYREN, CYRIB, CYTH3, CYTH4, DAAM1, DACH1, DAPK2, DBR1, DCAKD, DCBLD1, DCC, DCUN1D4, DDR2, DDX18, DEGS2, DESI2, DHX38, DIP2C, DLG1, DLX1, DNAJC27, DNPEP, DOC2B, DOCK6, DOCK7, DPF3, DPH7, DPP10, DPT, DPYSL2, DSPP, DST, DUSP23, DUSP5, DUT, DVL1, DYNC1H1, DYNC1I1, DYNC1I2, DYNC2I1, ECH1, EIF3H, ELANE, ELFN1, ENGASE, ENO1, ENPP7, ENTREP1, EPAS1, EPB41L1, EPB41L2, EPB41L4A, EPC1, EPHA2, EPHA4, EPHA8, EPHB3, EPOP, EPOR, ESRP2, ESRRG, ESYT3, ETV6, F11, F7, FAAP100, FAF2, FAM117A, FAM174A, FAM181B, FAM20A, FAM20B, FAM24A, FAM89A, FBRSL1, FCHO1, FERMT3, FGGY, FHAD1, FIGNL2, FILIP1, FLRT1, FMNL3, FNDC1, FOXP1, FUOM, FUT7, FZD5, GAK, GALNT2, GALNT9, GBA1, GBP6, GFOD1, GLB1L2, GLIS2, GMPR, GNAS, GNL1, GOLGA1, GPHN, GPR142, GPR35, GRIK4, GRM4, GSE1, GSK3B, GSR, GTF2H1, GYPC, HABP2, HACE1, HDAC4, HDHD2, HECTD4, HEXIM2, HGFAC, HIP1R, HLA-DMA, HLA-DQA2, HLX, HMGN2, HNRNPH3, HOMEZ, HRH1, HSPA9, HSPG2, HYLS1, ICAM2, ICE1, ICOSLG, ID1, IFITM1, IFITM3, IGF1R, IGFL2, IL12RB1, INPP5A, INTS1, INTS14, IRF2, IRF7, IRF8, IRX2, IRX3, IRX4, ITGB5, ITPKA, ITPR2, JAKMIP3, JAZF1, JCAD, JMJD1C, JUN, KALRN, KATNIP, KCNAB2, KCNJ14, KCNJ2, KCNK12, KCNK9, KCNS1, KCTD11, KDM2A, KIAA0930, KIAA1614, KIF13A, KIF1A, KIF21B, KIF25, KIF26A, KIZ, KLF11, KLF7, KLHL35, KLRG2, KMT5B, KRCC1, L3MBTL1, LANCL2, LBR, LENG9, LETMD1, LGALS3, LMO2, LMX1A, LPCAT1, LPIN1, LPIN3, LRCH1, LRIG1, LRRC14B, LRRC74A, LSM6, LSS, LTB4R, LYNX1, LYPD1, LYZL2, MACIR, MAD1L1, MAGI1, MAP2, MAPK1, MASP2, MAST2, MCC, MCF2L, MEPE, MESP1, MEX3A, MEX3D, MFAP3L, MGAT5, MGAT5B, MINPP1, MME, MMP21, MN1, MOB2, MORN3, MPP4, MRGBP, MRPL33, MRPL37, MS4A10, MSX1, MTHFD1L, MTMR9, MUC5B, MYB, MYC, MYH7, MYL5, MYO15A, MYO16, MYO7A, MZB1, NCALD, NCK2, NCOR2, NDST1, NDUFS6, NEFL, NEURL2, NEURL3, NEUROD4, NEUROG2, NFATC1, NKX6-2, NLRP12, NME2, NME3, NNT, NOL4, NOM1, NOS1, NOTCH4, NOX3, NOX4, NPBWR2, NPM2, NPSR1, NPY1R, NR2F2, NR4A2, NRDE2, NRXN2, NRXN3, NSD2, NSG1, NSG2, NTNG1, NTPCR, NUAK1, OAS1, OPCML, OTP, OTULIN, OXR1, OXT, PA2G4, PAFAH1B1, PAM, PAN3, PAPSS2, PAQR3, PARP14, PARVA, PAWR, PCDH9, PCGF3, PCSK6, PCSK9, PDE3A, PDE4D, PDGFC, PDIA2, PDZD2, PEA15, PEDS1, PELI2, PEX14, PFDN4, PGAM5, PHACTR2, PHC2, PHLDB2, PI4KB, PIGP, PIGY, PIK3CD, PKD2L2, PKNOX1, PKP3, PLAT, PLEC, PLEKHA1, PLEKHA5, PLEKHB1, PLK5, PLPP2, PLXND1, PMEPA1, PNOC, POU3F2, POU5F2, PPFIA2, PPM1B, PPP1R12A, PPP2R2B, PPP3CC, PPTC7, PREP, PRF1, PRKAR1B, PRKCSH, PRKCZ, PRKD1, PRL, PROCA1, PRRC1, PSMD6, PSPN, PTAR1, PTDSS2, PTGIS, PTPRE, PTPRS, PUS1, PXDN, QSOX2, RAB29, RAD23A, RADIL, RARA, RASA3, RASGRP2, RASL11B, RASSF7, RBBP8, RBM4, RCBTB2, RFPL4B, RGS5, RHBDF2, RHCG, RHOD, RHOU, RHOV, RNF138, RNF141, RNF144A, RNF146, RNF216, RNF217, RNF38, RNF43, RNH1, RNLS, RPL9, RPS25, RPS6KA2, RPS6KC1, RPTOR, RRAS2, RTN4RL2, RUNDC3A, RYK, SAP18, SAR1B, SCFD1, SCOC, SDHAF1, SDK1, SEC14L1, SEC16A, SEC61A1, SEMA3C, SEMA5A, SERPINC1, SERPINF2, SETMAR, SFXN5, SGCD, SH2B2, SH3BP2, SHANK3, SHISA4, SHISAL2A, SIAH1, SIRPG, SIX1, SKI, SLC16A12, SLC16A13, SLC16A3, SLC1A1, SLC27A1, SLC2A13, SLC35E2B, SLC38A9, SLC44A4, SLC45A4, SLC5A9, SLC6A4, SLCO3A1, SLIT2, SLITRK1, SMARCA2, SNX9, SOD3, SORBS2, SOX1, SOX15, SOX6, SPACA7, SPAG16, SPEN, SPSB1, SPTBN1, SPTBN2, SPTBN5, SRRM2, SRSF1, SSBP2, STARD13, STARD5, STAT5B, STEAP2, STON1, STOX2, STX3, SUN1, SYN2, SYNE1, SYNE2, SYNGR2, TACC2, TAF4, TANK, TAP2, TASP1, TBC1D23, TBC1D4, TCF7, TCIRG1, TDO2, TEDC2, TENM4, TET2, TFAP2E, TFCP2L1, TFDP1, TGIF1, TIE1, TIMM21, TIPE3, TLCD4, TLE4, TLR4, TM2D2, TMC6, TMEM132D, TMEM17, TMEM200B, TMEM44, TMEM63C, TMEM88, TMUB1, TNFAIP8, TNFSF13, TNRC6B, TNS3, TNXB, TOR3A, TPPP3, TRA2B, TRAF3, TRIM2, TRIM29, TRIM34, TRIM36, TRIM62, TRIO, TRMT44, TRPM2, TRPV1, TSEN15, TSSK3, TUB, TUBA1C, TUBB, TUBGCP3, TULP4, UBAC1, UBASH3A, UBD, UBE2E2, UBE2J2, ULK2, UNC80, UNCX, UNKL, USP12, USP22, UTS2B, VAPA, VARS1, VAV2, VNN1, VPS18, VSIG2, VWA3B, WDFY3, WDR37, WDR45B, WFDC2, WNT5B, WNT7A, WNT7B, XKR8, XPNPEP3, XPO7, XRCC3, YJEFN3, ZBTB17, ZBTB18, ZBTB22, ZBTB47, ZC3H12D, ZC3H7A, ZCCHC2, ZDHHC11, ZER1, ZFHX3, ZFYVE28, ZMIZ1, ZNF106, ZNF18, ZNF217, ZNF22, ZNF516, ZNF579, ZNF593, ZNF777, ZNF879, ZSCAN21, ZSWIM6

Column: 13148_2019_755_MOESM1_ESM.xlsx-T2_MTG_HPs-Unnamed_10
Caption: using Illumina’s Infinium HumanMethylation450K microarray (HM 450K array) with BS and oxBS-converted DNA (Fig. **1**)  Additional file 1. All Supplementary Tables (1–10), including descriptions
Genes (404): ABI3BP, ABITRAM, ABLIM3, ACSBG2, ACSL1, ADAM10, ADAP1, AGPAT3, AGPAT4, AICDA, AIG1, AKAP12, ALDH1A3, ALDOA, ALG12, ALS2, ALS2CL, ANAPC16, ANKH, ANKLE2, ANKRD11, ANKRD28, AOAH, ARAP2, ARHGAP15, ARHGEF10, ARHGEF17, ARIH1, ARL4C, ARMH4, ARPC1B, ATAD2B, ATF3, ATF7IP, ATG12, ATOH8, ATP4B, ATP8A2, ATXN2, B2M, B3GAT2, BAHCC1, BLTP1, BPIFB1, BPIFB4, BRINP2, BTBD17, C17orf67, C1orf21, C2CD4B, C8orf58, C9orf40, CACNA2D1, CACNA2D3, CAMTA1, CCDC152, CCDC17, CCDC92, CCIN, CCNF, CD2AP, CDC42EP1, CDC42EP5, CDH20, CDS1, CDYL, CENATAC, CERS6, CFAP20, CFAP92, CGNL1, CHL1, CHRM3, CHST15, CHST2, CLEC3A, CLINT1, CMC1, COG1, COL5A2, CPQ, CPSF6, CRIM1, CSRNP2, CTXN3, CUL5, CXXC5, CYTH3, CYTH4, DAAM1, DAPK2, DBR1, DCBLD1, DCC, DESI2, DHX38, DIP2C, DNAJC27, DNPEP, DOCK6, DOCK7, DOT1L, DPF3, DPH7, DPP10, DPT, DPYSL2, DRAXIN, DSPP, DUSP23, DVL1, DYNC1H1, DYNC2I1, ECH1, ECHS1, EDRF1, ELFN1, ENGASE, ENPP7, ENTREP1, EP400, EPAS1, EPB41L4A, EPC1, EPHA4, EPHA8, EPHB3, EPOR, ERBB3, ESRP2, ESYT3, ETV6, FAF2, FAM117A, FAM20B, FAM24A, FAM89A, FER1L6, FHAD1, FILIP1, FLOT1, FOXP1, GAK, GALNS, GALNT2, GAMT, GBP6, GFOD1, GLB1L2, GLIS2, GNA12, GNL1, GOLGA1, GOLGA3, GPR142, GPR35, GRM4, GSR, HACD3, HDAC4, HEXIM2, HGFAC, HLA-DMA, HLA-DQA2, HLX, HMG20A, HOMEZ, HRH1, HSPA12B, HSPG2, HTRA4, IBSP, ICE1, ICOSLG, IFITM1, IGF1R, IGF2R, IGFL2, INPP5A, IPO9, IRF2, ITGB5, ITPKA, ITPR2, JAKMIP3, JAZF1, KALRN, KATNAL2, KCNK9, KCNS1, KCTD11, KIF1A, KIF21B, KIF26A, KIFC1, KLB, KLF11, KLF7, KLHL35, KLRG2, KSR2, LMTK2, LPCAT1, LRIG1, LRRC14B, LRRC74A, LSG1, LSM2, MACIR, MACROD1, MAML3, MAN2C1, MAST2, MAST3, MESP1, METAP1D, MEX3A, MEX3D, MFAP3L, MIER2, MINPP1, MKLN1, MMP25, MORN3, MRGBP, MS4A10, MTMR9, MUC5B, MYC, MYH7, MYL5, MYO15A, MYO16, NDST1, NDST4, NDUFS6, NDUFS8, NEUROD4, NOM1, NOP58, NOTCH1, NOTCH4, NPBWR2, NPHP4, NPM2, NPY1R, NR2F2, NR4A2, OPCML, OTP, PAFAH1B1, PALS1, PAPLN, PAQR3, PARP14, PARVA, PAWR, PCGF3, PCNX2, PCSK9, PDE3A, PDGFC, PDZD2, PEA15, PEX14, PFDN4, PFKFB3, PHACTR1, PIK3CD, PKNOX1, PLEKHG1, PLEKHM3, PLK5, PLXND1, PNOC, POLR1A, PPFIA2, PPP3CC, PPTC7, PRKCA, PRKCE, PRKCZ, PRKD1, PROCA1, PRRC1, PRTN3, PSMD6, PSPN, PTAR1, PTDSS2, PTGIS, PXDN, PXMP2, QSOX2, RAB40B, RAD23A, RADIL, RASA3, RASL11B, RBL2, RCBTB2, RGL1, RGS5, RHCG, RHOQ, RHOV, RNF141, RNF144A, RNF217, RNF43, RPA3, RPH3AL, RTN4RL2, SAP18, SCFD2, SCOC, SDHAF1, SEMA3C, SEMA5A, SERPINC1, SFXN5, SH3BP2, SHISAL2A, SIAH1, SIK3, SKI, SLC16A12, SLC25A12, SLC27A1, SLC2A13, SLC38A9, SLC44A4, SLC45A4, SLC6A4, SLC9A9, SNX9, SORCS2, SPTBN1, SPTBN2, SPTBN5, SRRM2, SSBP2, STARD5, STAT5B, STOX2, STX3, TAF4, TASP1, TBC1D22A, TBC1D23, TBC1D4, TDO2, TENM4, TEX26, TFAP2E, TIE1, TIMM21, TIPE3, TK1, TLCD4, TMEM132C, TMEM132D, TMEM263, TMEM63C, TMEM88, TNFAIP8, TNRC6B, TNS3, TNXB, TRIM62, TRIO, TRMT44, TRPM2, TUBGCP3, UBAC1, UBD, ULK1, UNKL, USP22, VNN1, VPS18, VPS37B, VSIG2, VWA3B, WDR37, WDR91, WFDC2, WNT7A, YJEFN3, YWHAG, ZBTB17, ZBTB47, ZDHHC17, ZDHHC2, ZFPM1, ZFYVE28, ZMIZ1, ZNF106, ZNF18, ZNF22, ZNF516, ZNF777, ZNF879, ZSCAN21

Column: 13148_2019_755_MOESM1_ESM.xlsx-T3_MTG_UPs-Unnamed_8
Caption: using Illumina’s Infinium HumanMethylation450K microarray (HM 450K array) with BS and oxBS-converted DNA (Fig. **1**)  Additional file 1. All Supplementary Tables (1–10), including descriptions
Genes (700): AASDHPPT, ABCA1, ABCB5, ABHD17C, ABI2, ABI3BP, ABLIM3, ACAD8, ACKR3, ACTL9, ACTR3C, ADAM19, ADARB2, ADAT3, ADCY4, ADGRA1, ADGRG1, ADGRL1, ADPGK, ADRA2C, AK5, AKAP12, ALDH16A1, ALDH8A1, ALG10B, ALOX15B, ALOX5AP, AMER2, AMFR, ANK3, ANKRD34C, ANKS1A, ANO1, ANXA10, ANXA2, AP2A2, AP3M1, AP5Z1, APOE, AQP11, ARHGAP9, ARHGEF10, ARHGEF10L, ARHGEF16, ARID1B, ARMC12, ASB13, ASCC1, ASIC2, ASIC5, ASPG, ASPNAT, ASPSCR1, ATF3, ATF7IP, ATP5F1A, ATP5MC2, ATP6V0A1, ATP6V1A, ATP8B4, AUTS2, AVEN, B2M, B3GALT1, B4GALNT3, BAG2, BAG5, BANP, BCKDHB, BCO2, BEGAIN, BMP4, BMPER, BNC1, BRD3, BRSK2, C10orf120, C10orf53, C12orf75, C14orf132, C2orf69, C3, C9orf152, CACNA1H, CACNA1I, CACTIN, CAPSL, CARS2, CBFA2T3, CCDC149, CCDC152, CCDC167, CCDC33, CCDC68, CCDC80, CCL1, CCN4, CD200, CD36, CD8A, CDC42BPB, CDC42EP1, CDH23, CDK14, CDON, CELF2, CEP68, CFAP410, CHD2, CHKA, CHL1, CHN2, CHRNB2, CHST12, CHSY1, CLDN10, CLEC3B, CLIC5, CMIP, CNPY1, CNTN6, CNTNAP1, COL11A1, COL8A1, CORO1A, CORO2B, CPNE4, CPQ, CRISPLD2, CRK, CSF3R, CSMD1, CSN2, CUEDC1, CUL2, CX3CR1, CXCL12, CXCL13, CYB5D2, CYP3A4, CYP4F8, CYP4V2, CYP8B1, CYRIB, CYSLTR2, DAP, DBNL, DCAKD, DCBLD1, DCLK3, DCSTAMP, DCTPP1, DCUN1D4, DDX18, DELE1, DENND2A, DENND2B, DIP2A, DLK1, DLX4, DMRTB1, DNAH8, DNAJC1, DNAJC12, DNAJC24, DOCK1, DOCK4, DPEP1, DPP10, DPYSL3, DRD4, DRGX, DSCAML1, DSE, DST, DUSP4, DUXA, EBF3, EDIL3, EFHD2, EGF, EGFL8, EIF3M, EIF4E3, EIPR1, ELAC2, ELF1, ENGASE, EPB41L2, EPHA10, EPHA4, EPS15L1, EPS8, ERCC6L2, ERGIC1, ESRRB, ETV1, ETV5, EXD1, EXOC4, F2R, FAM135A, FAM174B, FAM216B, FAM76B, FAM81A, FBLN7, FBXO11, FBXW4, FDFT1, FDX1, FGFRL1, FGR, FILIP1, FMN1, FOXC1, FOXF2, FOXI1, FRAT1, FRG2, FSD1, FSTL4, FZD4, G2E3, GAB4, GABBR1, GABRA5, GAREM1, GAS2L1, GBP6, GBX2, GCNT4, GEMIN2, GGACT, GINS4, GJA1, GJB6, GJD3, GK2, GLI3, GLYAT, GMPPA, GNA12, GNB4, GOLGA3, GPER1, GPR146, GPR148, GPSM1, GRAMD2B, GRM4, GSDMC, GSE1, GSTT1, GZMA, HACE1, HDAC4, HHEX, HHIPL1, HIC1, HIP1R, HIPK2, HIPK3, HLA-DOA, HLX, HMCN1, HOXA2, HOXA4, HPCAL1, ICOSLG, ID1, IER2, IFI16, IFT81, IGFL2, IGSF9B, IL12A, IL17D, IL22RA1, IL36R, IL6ST, INS-IGF2, INSYN2A, IQCE, IQSEC1, IRAG1, IRX1, IRX3, IRX4, ITGB5, ITGB6, ITM2C, JARID2, KATNIP, KAZALD1, KCNE4, KCNQ2, KCNQ3, KCNT1, KDM2B, KDM4B, KDM4C, KERA, KIAA0319, KLF4, KLHL14, KLHL25, KLK10, KLK11, KLK3, KMT5B, KRT9, KRTAP4-8, L3MBTL1, LCOR, LDLRAD4, LGI1, LHPP, LHX9, LIMS1, LMF1, LMO1, LRATD2, LRFN1, LRFN2, LRP5, LRRC17, LRRC26, LRRC61, LRRN2, LRRTM1, LTBP3, LY6D, LYN, MAB21L3, MAB21L4, MACF1, MACIR, MAD1L1, MAF, MAP1LC3A, MAP3K3, MAP4K4, MARK1, MBOAT4, MCF2L, MCTP1, MEIS2, MEN1, METAP2, METTL8, MGAT5, MKX, MLPH, MMEL1, MOB2, MOB3A, MPG, MRPL37, MRPL38, MRPL58, MRPS24, MRPS9, MSI2, MSX2, MTLN, MTMR2, MTNAP1, MUC5B, MYO6, MYO7A, NACC2, NAV2, NAXD, NCOR2, NCS1, NDST1, NECTIN4, NENF, NEURL2, NFATC1, NHSL3, NKD2, NKX2-3, NKX6-2, NME2, NOG, NOX4, NR2E1, NR4A2, NRGN, NRN1, NRXN1, NRXN2, NRXN3, NSG1, NT5E, NTN1, NUAK2, NUDT16L1, NUP62, OAZ3, OCLN, ONECUT3, OPALIN, OR10C1, OR13C4, OR1E1, OR1F1, OR2T10, OR4F6, OR4K1, OR51S1, OR5AU1, OR5V1, OR8G1, OTOF, OXT, P2RY12, P3H2, PAN3, PARD3, PARP9, PAX7, PCCA, PCED1B, PCSK9, PDCL3, PDE10A, PDE1A, PDE8A, PDP1, PDZD2, PDZRN4, PEX2, PFKP, PGF, PIAS2, PIEZO1, PIGY, PIK3CA, PITPNC1, PKM, PLA2G7, PLAG1, PLAGL1, PLAT, PLCB1, PLK5, PLPP3, PLVAP, PLXNC1, PLXND1, PNLIPRP3, POLK, POU5F2, PPARGC1B, PPP1R12A, PRAME, PRDM11, PRDM16, PREP, PRICKLE2, PRKAR1B, PROX2, PRSS22, PRSS56, PSAPL1, PSMA1, PSMC4, PSMD6, PTN, PTPRU, PTPRZ1, PVALEF, PXDC1, QTGAL, RAB11FIP2, RAB11FIP3, RAB18, RAB20, RAB42, RABEP1, RADIL, RAF1, RAN, RAP1GDS1, RARA, RASA3, RASGEF1A, RASGEF1C, RBFOX1, RBM33, RBP3, RBP4, RCC1, REEP3, RFPL4B, RGL1, RGS12, RGS9, RHAG, RHBDF2, RHOB, RIMBP2, RMDN2, RNF138, RNF182, RNF216, RNF220, ROCK2, RP1L1, RPA1, RPSA, RRAGC, SAAL1, SAPCD1, SATB1, SCG2, SDK1, SEC22A, SEMA3C, SERPINI1, SFMBT2, SFRP1, SFXN5, SGCD, SGPP2, SH2B3, SH3PXD2A, SHC4, SHISA2, SHISA6, SHISA8, SIX1, SLAMF9, SLC12A7, SLC16A12, SLC16A3, SLC22A11, SLC24A4, SLC25A34, SLC35G2, SLC39A14, SLC43A2, SLC45A4, SLC5A12, SLC7A14, SLC7A5, SLC9A2, SLCO2B1, SLITRK1, SLMAP, SLN, SLX9, SMIM12, SMIM24, SMOC2, SMYD1, SND1, SNN, SNURF, SNX9, SOD3, SOX17, SPAM1, SPARC, SPC24, SPEG, SPEM2, SPG7, SPPL3, SPRY2, SPRY4, SPSB4, SPTB, SSH3, SSTR1, ST7, ST8SIA1, ST8SIA2, STARD13, STIM1, STIM2, STK32A, STK32C, STMN1, STON1, STON2, STRA6, STXBP2, SUMF1, SUMO4, SUPT3H, SYCP3, SYNM, SYT5, TAC4, TACR2, TAOK3, TAP1, TARS3, TBC1D1, TBC1D14, TBC1D3H, TBC1D4, TBL1XR1, TBX5, TCF7L2, TDRD1, TDRD3, TEAD3, TEKT2, TENT4A, TESK1, TEX261, TEX29, TFDP1, TH, TICAM2, TIFAB, TIGAR, TIGD7, TINCR, TLE1, TLR5, TLX1, TMC2, TMC6, TMC8, TMEM119, TMEM17, TMEM179, TMEM18, TMEM200B, TMEM45A, TMEM72, TMPRSS11E, TMPRSS6, TNFAIP3, TNFSF13, TNK2, TNNI3, TNRC6A, TNS1, TOLLIP, TP53I3, TPD52, TPH1, TRAF1, TRAF3IP3, TRIM10, TRIM15, TRIM29, TSNARE1, TSPAN8, TSTD1, TTC34, TTF1, TTYH3, TUT7, TXN2, TYW3, UACA, UBE2I, UBE2J2, UGP2, UNC5A, UPF1, USP29, VARS1, VAV2, VAX2, VCAN, VGLL4, VSIG2, WARS1, WDFY3, WDFY4, WIPF3, WNT5B, WSCD1, WWC2, XBP1, YJEFN3, YWHAQ, ZBTB17, ZCCHC2, ZDHHC11, ZDHHC6, ZFAT, ZFP36L2, ZNF23, ZNF311, ZNF444, ZNF518A, ZNF714, ZSCAN10, ZSCAN5B, ZZEF1

Column: 13148_2019_755_MOESM1_ESM.xlsx-T3_MTG_UPs-Unnamed_10
Caption: using Illumina’s Infinium HumanMethylation450K microarray (HM 450K array) with BS and oxBS-converted DNA (Fig. **1**)  Additional file 1. All Supplementary Tables (1–10), including descriptions
Genes (345): ABCA1, ABI2, ABI3BP, ABLIM3, ACAD8, ACTL9, ADAM19, ADAMTS17, ADARB2, ADGRA1, ADGRD1, AKAP12, AMFR, AMH, ANAPC16, ANK3, ANKFN1, ANKRD34C, ANKS1A, AP2A2, APOE, AQP11, ARHGEF10, ARK2C, ARMC12, ARNT2, ASIC2, ASIC5, ASPG, ASPNAT, ASPSCR1, ATF3, ATP6V1A, ATP8A2, ATP8B4, B2M, B4GALNT3, BEGAIN, BRD1, BRD3, BRSK2, C14orf132, C2orf69, C3, C9orf152, CACHD1, CAPZB, CARD11, CARS2, CAVIN1, CBFA2T3, CCDC149, CCDC152, CCDC167, CCDC33, CCDC85C, CCND1, CCND2, CD8A, CDC42BPB, CDC42BPG, CDC42EP1, CEP68, CFAP157, CFAP410, CHL1, CHRM5, CHRNB2, CHST12, CLYBL, CMIP, CNTNAP1, COL4A2, CORO2B, CPNE4, CPQ, CRISPLD2, CSMD1, CSN2, CTNND2, CUEDC1, CUL2, CXCL13, CYP4F8, CYRIB, DCBLD1, DCTPP1, DEAF1, DENND2A, DENND2B, DLX4, DNAJC1, DNAJC24, DOCK4, DPP10, DSCAML1, DUXA, EBF3, EFHD2, EGF, EIF3M, EIPR1, ELF1, ELK3, EPHA10, EPHA4, EPS15L1, ERCC5, ERGIC1, ETV5, EXD1, F2R, FAM174B, FAM53B, FAM81A, FBXW4, FDX1, FGR, FILIP1, FOXK1, FSD1, FSTL4, GAB4, GAREM1, GBP6, GCNT4, GINS4, GK2, GLI3, GLIS1, GNPTAB, GPC6, GPR148, GPSM1, GRIN2B, GRM4, GSTT1, GZMA, HDAC4, HERC1, HHEX, HLA-DOA, HLX, HMCN1, HMGA2, HOXA10, HOXA2, HTR5A, IGFL2, IGSF9B, IL17D, IL22RA1, IL36R, IMPG1, INPP5A, IQSEC1, ITGB5, JARID2, KCNE4, KCNQ3, KCNT1, KDM4B, KIF26B, KLHL14, KLHL25, KRTAP4-8, LGI1, LGR5, LIMS1, LMTK1, LRFN1, LRFN2, LRP5, LRRC26, LSM2, MACIR, MAP1B, MAP1LC3A, MARK1, MBOAT4, MDGA1, METAP2, MFN1, MGAT5, MKX, MMEL1, MOB3A, MRPL38, MTLN, MUC5B, MYH9, MYLIP, NAALADL2, NACC2, NAXD, NDST1, NHSL3, NKD2, NKX2-3, NOX4, NR4A2, NRXN3, NT5E, OCLN, OR13C4, OR1E1, OR1F1, OR4F6, OR4K1, OR51S1, OR5AU1, OR5V1, OTOF, OXT, PARD3, PCED1B, PCNT, PCSK9, PDZD2, PDZRN4, PEBP4, PFKP, PGF, PIEZO1, PIK3CA, PIP5K1C, PLEKHM2, PLK5, PLVAP, PLXNC1, PLXND1, PPARGC1B, PROX2, PRSS22, PSMA1, PSMD6, PTPRZ1, QTGAL, RAB18, RADIL, RAF1, RASGEF1A, RASGEF1C, RBFOX3, RBM33, RBP4, REEP3, RFPL4B, RGL1, RHAG, RHOQ, RIGI, RIMBP2, RNF220, RP1L1, S1PR2, SAAL1, SAFB2, SASH1, SCAMP4, SEMA3C, SFMBT2, SFXN5, SGMS1, SGPP2, SH2B3, SH3PXD2A, SH3RF3, SHANK2, SHC4, SHISA6, SLC12A7, SLC16A12, SLC22A11, SLC43A2, SLC7A5, SLC9A2, SLC9A3, SLC9D1, SLMAP, SLN, SLX9, SMYD1, SNN, SNX29, SNX9, SPC24, SPEG, SPEM2, SPPL3, SPSB4, SSH3, ST8SIA1, STIM1, STK32C, STON2, STX8, SUSD4, TAOK3, TAP1, TBC1D1, TBC1D4, TDRD1, TEAD3, TENT4A, TLE1, TLL2, TLX1, TMC2, TMEM179, TMEM45A, TMPRSS6, TNFAIP3, TNNI3, TNRC6A, TNS3, TOLLIP, TPH1, TRAF1, TRIM15, TRIM27, TRIM29, TSNARE1, TTF1, UNC5A, UPF1, USP29, VPS37B, VPS52, VSIG2, VTI1A, VWA7, WIPF3, WNT5B, WSCD1, WWC2, YJEFN3, ZBTB17, ZFAT, ZNF311, ZNF444, ZNF714, ZSCAN10, ZSCAN5B, ZZEF1
